Source: Rummagene, which extracts columns of genes from supplementary tables. Genes are given as human symbols even where the study used another organism, and not in the table's order.

Genes (6): TFPI CACNA1A AQP1 REN REL ID1
Column: 1471-2105-13-S11-S4.nxml--Corpus; 1471-2105-13-S11-S4.nxml--Corpora
Caption: The BioNLP'11 Shared Task consists of five main tasks and three supporting tasks (Table **2**)  Event typesGE, IDGE, EPI, IDGE, ID, BBIDEPIBBBICORELREN

Paper: PMC3384251
